Source: Rummagene, which extracts columns of genes from supplementary tables. Genes are given as human symbols even where the study used another organism, and not in the table's order.

Genes (32): DOCK6, FADS1, FGB, PON1, PTGS1, ZNF335, ITGB3, CYP1A2, PIGR, CD14, LPA, CLNK, XKR6, SMARCA4, NUTF2, CYP2C19, B4GALT2, FCAMR, ABCB1, CELSR2, PDILT, NOS3, ITGA2, CYP2C9, ZNF507, TTC39B, PEAR1, FAM167A, L3MBTL4, MED12L, CYP3A4, IRS1
Column: cjim-14-249.nxml--Unnamed_3
Caption: selected polymorphisms, their location in the chromosomes, genes, and genetic domain are presented in **table 2**  List of polymorphisms associated with the risk of coronary heart disease—CYP2C19SMARCA4MED12LCYP1A2ABCB1CYP2C9IRS1PTGS1B4GALT2PEAR1ITGA2PON1ITGB3CYP3A4FGBCD14NOS3LINC01708TEX41LPAFAM167ADOCK6AC084364.3CLNKFCAMRPIGRAC002480.1PDILTL3MBTL4HAVCR1TIMD4NUTF2TTC39BFADS1XKR6CELSR2CDKN2B-AS1ZNF507ZNF335

Paper: PMC10201125
